Paper: PMC9184589
Gene lists read by software from the paper's tables and supplementary files (Rummagene). Names were converted to human gene symbols, whatever the organism studied; row order is not kept.

Column: 41419_2022_4986_MOESM2_ESM.xlsx-T47D_M2-Unnamed_0; 41419_2022_4986_MOESM2_ESM.xlsx-MCF-7_M2-Unnamed_0; 41419_2022_4986_MOESM2_ESM.xlsx-MCF-7_M2-Gene_names; 41419_2022_4986_MOESM2_ESM.xlsx-MCF7_CCl8-Unnamed_0; 41419_2022_4986_MOESM2_ESM.xlsx-MCF7_CCl8-Unnamed_4
Caption: the expression of CD44 (Fig. 5A). Further, the CCL8 neutralizing antibody inhibited the THP-1-derived M**2**  Supplementay data 2
Genes (28): ALYREF, ARG1, CCT3, CLTC, DHX9, DSG1, EEF1G, ENO1, FASN, HSPD1, LMNA, MTHFD1, NONO, NPM1, PARP1, PHB2, RAN, RPL14, RPL18, RPL4, RPL6, RPL8, RPN1, RPS3, RPS3A, RPS6, RPS8, SFPQ

Column: 41419_2022_4986_MOESM2_ESM.xlsx-T47D_M2-Gene_names
Caption: the expression of CD44 (Fig. 5A). Further, the CCL8 neutralizing antibody inhibited the THP-1-derived M**2**  Supplementay data 2
Genes (28): ALYREF, ARG1, CCT3, CLTC, DHX9, DSG1, EEF1G, ENO1, FASN, GSTM3, HSPD1, LMNA, MTHFD1, NONO, NPM1, PARP1, PHB2, RPL14, RPL18, RPL4, RPL6, RPL8, RPN1, RPS3, RPS3A, RPS6, RPS8, SFPQ

Column: 41419_2022_4986_MOESM1_ESM.docx-2-Primer
Caption: microemboli was significantly higher than that in BrCas without microemboli (Fig. 1B and Table **S1**)  Supplementay data 1
Genes (18): ADAM8, CCL2, CCL22, CCL8, CCR4, CD44, CDH2, CXCL12, EGF, EPCAM, GAPDH, HDAC1, IL10, IL6, JUNB, MYC, PLAU, PLAUR
